Gene lists read by software from the paper's tables and supplementary files (Rummagene). Names were converted to human gene symbols, whatever the organism studied; row order is not kept.

Genes (5): RNF24, ELAC2, RFTN2, ZBTB26, GAPDH
Column: cells-12-00613.nxml--Gene_Symbol
Caption: calculated using the 2−△△CT method. The sequences of all primers used are listed in **Table 1**  Primer sequences for RT-qPCRGAPDHRFTN2RNF24ELAC2ZBTB26

Paper: PMC9954566
